Source: Rummagene, which extracts columns of genes from supplementary tables. Genes are given as human symbols even where the study used another organism, and not in the table's order.

Genes (10): BCORL1 CEBPA ASXL1 BCOR BRAF CBLB CBLC CALR CREBBP CBL
Column: BLOODA_ADV-2023-011761-mmc1.pdf-0-NGS_Panel

Genes (10): CSF3R DNMT3A GNB1 GATA2 GATA1 CUX1 EP300 EZH2 ETV6 FLT3
Column: BLOODA_ADV-2023-011761-mmc1.pdf-0-Unnamed_0

Genes (10): KDM6A NPM1 IDH1 MPL NF1 JAK2 IDH2 KIT KMT2A KRAS
Column: BLOODA_ADV-2023-011761-mmc1.pdf-0-Unnamed_1

Genes (10): PRPF8 PPM1D RAD21 PTPN11 RUNX1 SETBP1 SF3B1 NRAS SMC1A PTEN
Column: BLOODA_ADV-2023-011761-mmc1.pdf-0-Unnamed_2

Genes (8): SMC3 WT1 TET2 STAG2 TP53 ZRSR2 U2AF1 SRSF2
Column: BLOODA_ADV-2023-011761-mmc1.pdf-0-Unnamed_3

Genes (9): ASXL1 RAD21 PTPN11 TP53 SRSF2 PPM1D DNMT3A TET2 RUNX1
Column: BLOODA_ADV-2023-011761-mmc1.pdf-1-Unnamed_2

Genes (8): PPM1D NF1 IDH2 ZRSR2 DNMT3A ASXL1 TET2 TP53
Column: BLOODA_ADV-2023-011761-mmc1.pdf-2-DNMT3A

Genes (12): NF1 TP53 SF3B1 ASXL1 PPM1D TET2 DNMT3A STAG2 SMC3 ZRSR2 CREBBP KMT2A
Column: BLOODA_ADV-2023-011761-mmc1.pdf-3-DNMT3A

Genes (5): TET2 TP53 PPM1D DNMT3A NRAS
Column: BLOODA_ADV-2023-011761-mmc1.pdf-4-DNMT3A

Paper: PMC11369632
